Paper: PMC4270051
Source: Rummagene, which extracts columns of genes from supplementary tables. Genes are given as human symbols even where the study used another organism, and not in the table's order.

Column: v1.xml-Table_2-GeneSymbol
Genes (23): ALB ANK1 ASL BPGM CD83 CES1 CHRNA1 COL4A6 EPG5 GAREM1 MAD2L1 MYO18A PSG2 REEP4 SLC25A19 SLC36A1 SPAG5 SRPK2 TAP2 TMEM53 UPP1 YKT6 ZNF3
